Paper: PMC8080768
Gene lists read by software from the paper's tables and supplementary files (Rummagene). Names were converted to human gene symbols, whatever the organism studied; row order is not kept.

Column: 12276_2020_Article_503.nxml--Unnamed_0
Caption: remaining 20–30% of peroxisomes are degraded by other processes mediated by peroxisomal LonP2 and **1**  Peroxisomal proteins involved in peroxisome quality controlPeroxisome biogenesisDe novo biogenesisPEX3PEX16PEX19MaturationPEX5PEX7PEX1PEX6PEX26PEX2PEX10PEX12PEX13PEX14Growth and divisionPEX11βPEX11γFIS1MFFDNM1LPeroxisome degradationUb-dependentPMP70ATMUSP30p62/SQSTM1NBR1Ub-independent
Genes (20): ABCD3, ATM, DNM1L, FIS1, MFF, NBR1, PEX1, PEX10, PEX12, PEX13, PEX14, PEX16, PEX19, PEX2, PEX26, PEX3, PEX5, PEX6, PEX7, USP30
